Paper: PMC3430576
Source: Rummagene, which extracts columns of genes from supplementary tables. Genes are given as human symbols even where the study used another organism, and not in the table's order.

Column: 1471-2407-12-240.nxml--Target
Caption: more membrane targets than classical lobular carcinomas (detection rate 26.8% vs. 8.6%, p = 0.03**4**)  Expression of membrane markers in molecular subtypes of ductal breast cancerNHER2EGFRMETIGF1-RGLUT1CAIXTfRCD44v6CAXIIMammaglobinMUC1
Genes (7): CA12, CA9, EGFR, ERBB2, MET, MUC1, SLC2A1
